Source: Rummagene, which extracts columns of genes from supplementary tables. Genes are given as human symbols even where the study used another organism, and not in the table's order.

Genes (8): NISCH, IL1A, IL4, GJB6, IL3, EDA, EDAR, IL2
Column: v1.xml-Table_2-Item; v1.xml-Table_7-Item

Paper: PMC13509899
